Paper: PMC8721009 (part 1 of 3)
Gene lists read by software from the paper's tables and supplementary files (Rummagene). Names were converted to human gene symbols, whatever the organism studied; row order is not kept.

Column: Table4.xlsx-Table_S4_MS-Table_S4_DEGS_in_MS
Caption: Click here for additional data file
Genes (87): RTN4IP1 NFU1 DNAJC19 HSPA1A CYP2E1 MLXIP SLC25A17 TOMM20 AADAT ANXA1 SESN2 ADH5 ARMC10 ISCA1 GSTZ1 OXCT2 NDUFS2 LDHB SLC25A40 DLD LETMD1 SUCLA2 PALLD DDIT4 TCIRG1 TMEM70 SLIT3 SCP2 UQCRB NEFH HK1 GLRX2 ARMCX3 ABCD1 ATPAF2 ACSM3 MOAP1 CLTC COX7B WASF1 CIDEA UQCRC2 PSEN1 GDAP1 ABHD11 YME1L1 VAMP1 GLS2 MRPL1 VAT1 CRYAB MRPL15 AUH SPR MRPS30 SLC25A12 ACADSB PMPCB DISC1 MDH1 RAI14 OSGEPL1 MRPS35 MAPK9 CHMP2B MRPL20 NDUFS4 GHR PARG SHC1 ECHDC3 RAD51C SLC25A36 ATCAY ELK1 AMACR SLC25A3 DDAH2 BCAT1 UQCRFS1 MAT2B CHCHD7 NDUFA10 ATXN3 PHYH FASTKD3 IKBKE

Column: Table2.XLSX-Table_S2_gene_modules-gene; Table7.xlsx-Table_S2_gene_modules-gene
Caption: Click here for additional data file
Genes (138): DBT ACSL3 HIBADH IMMP2L HSPA1A DNAJC4 GPX4 PTCD3 NOL3 CCDC136 CREB1 HCLS1 CPT1B THRA CPT1C RILP NR3C1 ARGLU1 IDH1 COQ10A SECISBP2 ECHDC2 RAB3D ADHFE1 HSPA1L CARS2 VARS2 DDAH2 PPM1E BBC3 TAP1 ACSS1 D2HGDH BFSP1 ATXN3 TMLHE ERCC6L2 POR ADH5 AASS IBA57 SIRT4 THEM5 PACRG NBR1 NFKB1 ECSIT DCAF5 MCCC1 NARS2 ALDH2 LETMD1 OGT ACSF2 PC SLC27A1 COA5 WASF1 PCCA SHOX2 ABCB6 SLC27A3 AKR7A2 QTRT1 CRY2 BPHL ACAT1 SLC25A36 ARL2 CYP11A1 RAB8B CYB5A WWOX DMGDH MPV17 LGALS3 MRPS27 ADCK1 SERHL2 SARM1 ACAD8 GCK ABCB7 MAPK10 COX19 TOP1MT ADAP2 ALDH6A1 PABPC5 PYCARD PLA2G4B SLC25A22 FDXR ACAD10 TTC3 AADAT MFF CHDH ARMCX3 DHRS1 HSD17B4 ECH1 SRC OMA1 HSPA1B MYO1C VAT1 ACAD11 NIPSNAP1 SLC25A37 GSTK1 ACO1 GPX1 SLC25A29 ACOT8 DIAPH2 MMAB CASP1 HDHD3 LRPPRC ACSL1 NLRX1 METAP1D ACADS AMT RNASEL VASN TXNIP MCCD1 ACSF3 AIFM3 MAP2K2 NME3 PHYH MLYCD PANK1 ENOSF1 RSAD1

Column: Table2.XLSX-Table_S2_gene_modules-gene_1; Table7.xlsx-Table_S2_gene_modules-gene_1
Caption: Click here for additional data file
Genes (480): PCCB TIMM44 UQCR10 DBI SARS2 PECR MRPL42 BLOC1S1 ABCD3 SOD1 MTRF1 MRPL4 SLC35B3 BSG ABHD10 MRPL32 TXN TXN2 UQCRQ NOA1 COX5A ATG4D ACOT9 CISD2 ATPAF1 TOMM22 BLOC1S2 NDUFA12 HINT3 MDH1 SPRYD4 TMEM14C MRPS17 NDUFB3 MRPL1 ROMO1 UQCRC2 TRIT1 HADH RAB32 MTG1 MRPS33 MCAT CDK7 ISCU NDUFB8 RPS14 MRPL2 TIMM13 CHCHD6 QDPR CYB5R2 MRPS15 TMEM186 MRPS30 SHMT2 NUBPL PTGES2 CYBA SLC25A14 MECR RPS3 DNAJC15 MRPL54 RHBDD1 MRPL51 HDDC2 SIRT5 ACYP2 PDSS2 COX7A2L CASP4 NME6 RPL35A SLC25A46 DYNLL1 GSTP1 HIGD2A MTO1 FAM32A SURF1 UQCR11 MTX2 DIABLO TOMM6 NDUFB2 SLC25A32 TSFM COX6A1 MRPS34 DUT NDUFV1 TIMM8B PNKD COXFA4 TRMT61B SND1 PYCR1 GFER MRPL22 NDUFB9 MMADHC SCCPDH LAP3 DGUOK MRPL28 SLC25A12 MTHFD2L COA1 FKBP4 ACOT13 TOMM5 SSBP1 COX16 SLC25A20 BCKDHB TMEM126A MRPL49 RNF185 COA4 COQ5 ECI1 PET117 FH TNNC1 MRPS22 ETFDH RARS2 MRPL48 ARMC10 MRPS21 MRPS23 BID HADHB MALSU1 MRRF SDSL DNAJA1 NDUFA6 NDUFAF5 DNLZ NDUFB11 HINT2 ECHDC3 UROS ABHD6 MRPL38 MCEE DECR1 GSR TIMCC QRSL1 OXCT2 AGK VDAC3 MPC2 DNAJC30 CHCHD5 PSMB3 YME1L1 FASTKD4 CHCHD10 MTIF3 CAT JTB NDUFAB1 MSRB2 REXO2 MPG CMC1 MRPL34 MRPL53 FAM162A PRDX1 URI1 OGG1 FIBP NDUFC1 PTRH2 MRPL12 HSDL1 TEFM DDX28 NOL7 TCAIM PTPMT1 MRPL30 PUF60 UQCC5 TXNRD2 COX7A1 TOMM7 CLPX MRPL55 TRMU MRPS11 SAMM50 MRPL20 PFDN4 MRM1 COQ7 RNF144B NDUFS4 FLAD1 NDUFAF4 SUCLG1 YRDC HEBP2 NFS1 FASTKD1 MRPL36 LIPT1 COMTD1 TIMM17B SDHC RMDN1 MAT2B UQCRB MRPL46 PRDX3 ALKBH3 BAX TUSC2 COX7A2 PDHX ECHS1 ABCE1 NFU1 ASS1 BCAT1 NTHL1 MRPL43 COX5B TRAP1 MRPL52 NIT2 DNAJC19 HCCS ACP6 NDUFA5 COMT LIAS SUCLG2 PET100 CHCHD7 PMPCB MRPL50 COA3 PRKCD NDUFA11 MRPL33 GNPAT NVL BAD MRPS28 OCIAD2 SDHD MAPK8 ALKBH1 VPS25 MRPS18B SCP2 MRPL23 MRPL39 GTPBP10 TFAM HIGD1A IDH3B MRPS18A ALDH9A1 PDF MRPL21 ADSL SLC25A33 HAX1 NNT MRPS9 COX18 MRPL9 PTS NDUFC2 NT5C ISCA2 NIT1 RAB11A NUDT2 PXMP2 STOML2 MRPL41 SUCLA2 FXN PSTK ABCB10 MRPS31 EMC2 MTFR1L OAT HSPE1 HMGCL NDUFS8 TST C1QBP LYRM1 MPST BOLA1 HADHA CTU1 THG1L SLC25A3 PTEN UQCRFS1 PON2 CHCHD4 MRPS35 FASTKD3 MRPL16 TTC19 MTIF2 YARS2 COQ10B NDUFAF3 MTHFD2 PRDX5 GRPEL2 HSPA9 NDUFA9 CLIC4 SLC25A1 SLC25A26 NDUFS5 TUFM DRG2 NDUFV2 GADD45GIP1 NDUFS7 LYN RPL10A TIMMDC1 PMPCA ARMC1 DDIT4 COX6B1 ALDH18A1 CTU2 COQ6 RAP1GDS1 NDUFB4 TMEM70 COX7C SLIRP PDHB ALDH4A1 MIPEP CHCHD1 GRSF1 CRLS1 NDUFB5 TATDN3 FKBP8 TFB2M NDUFB1 COX6C RPUSD4 MRPS18C MPC1 ALKBH7 GCDH CHMP2B MRPL14 COA6 TDRD7 SLC25A19 PLGRKT CSDE1 NDUFA10 ACAA2 NDUFAF6 MRPL3 LACTB2 BCAT2 CMC4 TRIAP1 OCIAD1 COX8A RMND1 HSP90AB1 OXLD1 LDHB COQ9 PPA2 TIMM8A PCK2 MIX23 GFM2 KGD4 MRPS14 PRDX4 TSPO NELFE TRMT1 SRP19 GCSH MRPL27 UBB MRPL40 NDUFA3 SIVA1 SDHAF1 ATAD1 NDUFAF2 MRPL13 NDUFB10 C14orf119 COX7B MRPS12 TMEM126B RHOT1 NDUFA1 GOLPH3 METTL17 AK2 AMACR SLC25A38 HSCB DNAJA3 NDUFB7 DEGS1 BECN1 P4HA1 FUNDC2 COQ4 GCAT GLRX2 ISOC2 GSTZ1 FAHD1 MGARP FIS1 SFXN4 GTPBP8 SDHB MRS2 SCO1 GHITM ATPAF2 UQCRC1 NDUFA13 NDUFV3 MAPK12 ETFA COX14 BNIP1 RFK BCS1L ATP6V1E1 TMEM160 AIFM1 HSD17B8 NDUFS2 MRPS10 DHRS4 CCT7 NME4 SDHAF2 PARK7 MRPL11 MRPL44 MRPS26 OXSM ATG5 ETFB TRMT10C NDUFS3 NDUFA2 FUNDC1 NDUFB6 NDFIP2 CCDC90B TMEM11 MTCH2

Column: Table2.XLSX-Table_S2_gene_modules-gene_2; Table7.xlsx-Table_S2_gene_modules-gene_2
Caption: Click here for additional data file
Genes (107): GSDMC FBXO10 HERC2 MUL1 SLC9A1 SLC25A44 TOMM40L ACSBG2 APOOL CRYAB APEX2 MMP2 TRAF6 L2HGDH ARAF ACSS3 ZMIZ2 SLC25A18 PDPR BAG5 SUOX PARG CLN8 UCP3 POLG2 ERAL1 ZFHX3 SLC35F6 OPA3 PRKACA SHMT1 BRAF ZDHHC8 P2RY1 KIF1B ABL1 MRPS2 MAP1LC3B MCCC2 HRK DHTKD1 ACSM5 PI4KB TRIM39 PLA2G2A UBIAD1 GNL3L OAS2 ERBB4 CASP2 USP30 RSAD2 HIBCH SFXN5 PI4K2A MRPL19 DNM3 XPNPEP3 STXBP1 CRAT MLXIP GBF1 MAVS RAI1 MAPK14 TIMM22 PTPN11 YWHAE MARK2 RAB11B COX6B2 LETM2 MECP2 CYP24A1 MMAA TMEM143 MRPL10 BCL2L1 BCKDK CMPK2 SRGAP2 SMURF1 CKMT2 RAB11FIP5 HTT HCFC1 MYOC DDX3X COASY OGDH MMACHC SLC25A53 LRRK1 KYNU PSEN1 ELK3 TAMM41 ABCA12 XRCC3 AK4 KCNJ11 MRPS6 C6orf136 ELK1 HIVEP1 ATG13 PPP1CC

Column: Table2.XLSX-Table_S2_gene_modules-gene_3; Table7.xlsx-Table_S2_gene_modules-gene_3
Caption: Click here for additional data file
Genes (83): CERK ABHD11 PPTC7 ABCB8 SLC22A4 GK FOXRED1 DTYMK MPDU1 PDE2A LDHA OSGEPL1 BCL2L2 TMBIM6 PIF1 FEN1 RAD51 PARP1 CLPB AARS2 AGPAT5 IDH3G ATAD3A CS SLC9B2 MFN2 TDRKH ACAD9 MTFR2 ILF3 RAB35 CA5B CDK1 YKT6 TCHP FANCG UXS1 GLYATL1 NLN DLAT GUF1 OXNAD1 TCIRG1 ACSM3 PPP2R1A MAPK1 MGME1 DCPS MAPK9 DNAJC11 PITRM1 PDSS1 NUDT19 TYMS PCBD2 TOMM34 PPP2CA ATAD3B GTPBP3 SIRT1 HK1 DNA2 MYO19 SLC25A40 SLC25A10 MTHFD1 BRI3BP ATIC CEP89 TRAF3 BRD8 POLD3 LIG1 GLOD4 TOMM40 RUMY1 PDK1 HSP90AA1 GMPPB DNAJC5 DDX23 AFG2A MAP2K1

Column: Table6.XLSX-Table_S6_PD-Table_S5_DEGS_in_PD
Caption: Click here for additional data file
Genes (88): MT3 SPR MRPS6 CLN3 DAO ACSL5 FKBP4 GIMAP5 SLC25A48 TSPO CRYM BDNF NDFIP2 CTU1 SERHL2 CASP1 VASN GPRC5C OXCT1 BCAT2 TGM2 CLU GSDMC PLIN5 SIAH3 KRT5 GNRH1 KANK2 LRP5 CLIC1 HK2 CPT1B NAGS ATP6V1A EYA2 GPER1 ECHDC3 MGARP P4HA1 RIPK3 COX8C MPST HIF3A CYP24A1 BMF CDKN2A BOK CYP27A1 CHDH G0S2 CYBA PRKCE HSPA1B PPM1E PERP UCP3 DDAH2 HSPA1L SLC25A40 HEBP2 FGR BFSP1 HK3 SPHKAP PYCARD ABCD2 TIMM23B HCLS1 MTHFD2 CRYAB HSPA1A TCIRG1 BCAT1 SLC25A1 DDIT4 MACROD1 COX6B2 GLS2 TAP1 MICU3 ABCC12 GDAP1 TMEM65 ACSM1 PDK4 CASP4 SUCLA2 OXR1

Column: Table5.XLSX-Table_S5_HD-Table_S4_DEGS_in_HD
Caption: Click here for additional data file
Genes (77): RGS2 RAB32 ACADL TYMS CASP4 PERP HOXB9 VAMP1 BCL2A1 HIF3A SPR TH CLIC1 MGARP ACSM1 CYBA GJA1 CNP HK2 G0S2 GNRH1 GSTZ1 COX6B2 PLN TERT SLC25A45 SHOX2 CASP1 HSPA1B STAP1 PLA2G2A KLK6 OXCT2 SLC25A21 SLC25A48 SPHKAP TIMM23B TMEM160 HSD3B1 PRSS35 ENOSF1 GIMAP5 GPD1 SPATA19 PGR OLFM4 TNNC1 ADAM12 CIDEA NOS1 HSPA1A KYNU CYBB MOBP SLC16A1 CRYM NXNL1 EYA2 SDSL CYP1B1 GPER1 STOM MRPS6 HK3 DAO KANK2 PYCARD P4HA1 HCLS1 PDF AZIN2 GSDMC NEFH DDIT4 HEBP2 CAV1 FGR

Column: Table7.xlsx-Table_S1_list_of_genes-ENSEMBL_ID; Table1.xlsx-Table_S1_list_of_genes-ENSEMBL_ID
Caption: Click here for additional data file
Genes (1591): ABCD1 DYNLL1 CMC4 COQ5 BCL2L1 NOA1 MRPS25 SHC1 MTHFD1L MRPL38 NME6 ATPAF2 MTHFD2 PUF60 MRPS34 TNNC1 ARGLU1 ALDH18A1 DECR1 RAD51 OXLD1 ABL1 TAT SDS SARDH BCLAF3 LAP3 AMBRA1 MTRF1 PTGR3 MAPK14 ACSF2 AFG3L2 OPA1 OXCT1 SLC9A1 COX7C AARS2 RPUSD4 MSRB2 MTG2 NCBP1 MAT2B NME1 PTRH2 BRINP3 OAS1 SLC25A26 ABCB7 MCCC2 ASPNAT CISD1 ACSS3 RTN4IP1 ELN VARS2 CPT1B NDUFV2 HSDL1 AKR1B15 CHCHD5 NDUFA3 PLGRKT RARS1 ALDH1L2 SUCLG1 UBB MTCH1 ETFDH ATP5MK RAD51C RAB11A PET100 COMT LYPLA1 UQCC1 TOMM7 UCP2 ACSL1 PPTC7 GOT2 GLS2 SLC8B1 HDGFL2 ARMC1 PUS1 PPA2 BCAT1 MDH1 PRDX4 ATAD3B COA6 SRGAP2 NLRP5 TIMM22 TANGO2 LGALS3 QRSL1 COX7A1 TSPO NUDT9 OAT ADAM12 SACS COX7A2 TRMT10C MRPL23 PDSS2 TOMM34 ALAS2 ATP5IF1 MRPL42 PTRH1 SDHAF3 PINK1 PARP1 ADSL NGB CYBA CPT1C LIPF HRK PNPT1 NUDT1 HK1 MCU SLC25A15 ADAP2 BCO2 BAD GSR TIMM8A OPA3 PCCB MTFP1 AURKAIP1 NDFIP2 GRPEL2 SDHB CYP11B1 BID ISCA1 EYA2 MRPS22 AGXT2 SLC25A42 NDUFS7 METAP1D LIN28B CKMT1B ABCB10 TMEM143 ACSM2B SLC25A24 NDUFA11 ABCB6 PSEN1 SEPTIN4 OXCT2 TOMM40L MRPS18A PRIMPOL LDHD HSPA1A NDUFA8 HSPB7 HTRA2 SORD BFSP1 NTHL1 HEATR1 UQCC2 ABCE1 BCAT2 PDE12 UQCRC2 UCP1 GIMAP5 CHCHD1 OGDHL KGD4 CYP27A1 ATP2A1 SIRT4 TGM2 COX6B1 IDH3G ARSB DHTKD1 HIGD1A NDUFA10 APEX2 VAT1 TRAF3 TRAK2 OGDH GLYAT NUDT13 OLFM4 DHX29 FASTKD5 HERC2 TUFM PRKCA DNAJC27 ACLY ERCC6L2 PTEN CYP24A1 VDAC3 MRPL47 TOMM22 TGIF2-RAB5IF OXR1 PIN4 CMC2 NTSR1 LYN BTD COX5B ARMS2 RILP LYRM7 HSCB PACS2 ALDH5A1 OXSM MRPS28 GTPBP10 YME1L1 GATC NPTX1 ETFBKMT STAT3 UNG SHMT1 QDPR SDHAF1 CASP2 NDUFS8 ERBB4 RIPOR2 DHRS1 CHCHD6 MPV17L2 NRGN ACYP2 NDUFS3 ACSM4 PHYH MRPL51 DHX30 PAK5 MTRFR ME1 DGLUCY PPM1E MRPS30 PDP2 MAPK10 UQCRQ GLYCTK MOAP1 SLC25A3 AMT ARAF PTPMT1 CCT7 MTRF1L RDH13 RSAD1 MYO19 TRNT1 TMEM11 ELK3 MRPL32 PANK2 ATP5F1A GRN SUOX TDRD7 MRPL14 CTU1 TRMT5 MTFMT MTFR2 BCKDHA RNF185 TRIAP1 AK2 SLC25A18 TSFM ATPAF1 CYB5R1 NDUFS2 GRPEL1 MRPL52 GLDC MRPL22 SLC25A28 PLA2G4B NSUN4 MCUB HAGH MRPL50 ECH1 CCAR2 COX6A2 MAPK8 COMTD1 AGK OSGEPL1 SLC25A23 PMPCA UACA MIEF1 COQ4 SDHD AFG1L ALDH6A1 METTL17 PRKCE CERT1 ACSM2A MRPS9 DCAF5 AGAP2 KCTD14 DDX3X DGAT2 FLAD1 GPX1 VDAC2 FEN1 CA5B LETM2 ACOT9 MIMS1 STING1 DELE1 HAX1 CRY2 TOMM6 NVL C19orf12 MRPL53 PPP2CA YARS2 GADD45GIP1 COX15 UROS RFK BRI3BP TUSC3 KIFBP PC GSDMC FYN GLUD2 CDK1 PERP CSDE1 MRS2 MUL1 CISD3 PRKN GSTZ1 MSRB3 ABAT OGG1 SNPH PTGES2 SPATA18 PSMB3 UBA1 PSTK COX20 PCBD2 GATM NARS1 C15orf62 GALC FBXL4 OAS2 SLC25A53 HEMK1 ALDH3A2 CLIC4 XAF1 GLRX5 MGME1 TRIM39 PHYHIPL NDUFAF4 MRPL20 PYURF MRPL10 GIMAP8 CHDH TACO1 SLC25A25 ATG5 SLC22A4 CAV1 ACO1 NDUFS4 GFM2 MMAA SLC25A47 PLD6 KYNU SLC25A10 CYP1B1 BMF MRPL34 MTRES1 GPRC5C CAPN1 COA7 SLC25A19 SAMM50 RIDA BBC3 GLOD4 MRPL36 DAOA ATAD3A TIMM10 FOXRED1 IMMT CANX PDK1 KCNJ8 CRYAB HTT KIF1B PMPCB MTARC2 MRPL37 LPIN1 MARS1 CKMT1A SIAH3 ACAD8 NDUFAF5 MARS2 CRAT CYC1 NDUFB9 TEFM MCL1 NAGS CASP4 SLC35B3 DLAT ENDOG SLC25A27 AKT1 PDK4 SLC44A1 ABCC12 KANK2 ETFB DNAJC15 FADS1 PDSS1 SARS1 AZIN2 TIMM17B APOO P2RY1 SLC25A33 RAI1 SRC GK2 ATP5F1E SERAC1 CIDEA CYP17A1 XRCC3 SLC25A36 STARD13 MRPS11 ACACB DNAJC30 KYAT3 UQCR11 DHRS4 GNL3L TXNDC8 TRAP1 HEBP2 COX6C ACSL4 ACSM1 GPT2 COQ7 ACSF3 IMMP1L NEU4 SPNS1 RBFA SIRT3 ALDH2 PEX5 ELK1 GLRX2 ACP6 PRELID3A NELFE SNCA NME3 FARS2 TIMM8B RIPK3 ACO2 COX5A RRP15 PPP2R2B BCS1L MCAT MRPS31 CHCHD4 MICOS10 DMPK PRXL2A MRPL11 NXNL1 CRYM ASAH2 CLYBL ASB9 CCDC136 THEM5 MGARP NUDT8 PACRG CYB5R3 SLC25A29 PRODH2 LGALS12 COQ3 NDUFB1 CIAPIN1 ETNPPL PALLD ETFA SLC25A51 ALDH9A1 SPATA19 ME2 NUDT6 SNCB RMDN3 TTC19 CLN8 NMNAT3 TOMM20L CTSB NOP14 MECR C5orf63 UQCR10 TOMM70 SDHA MARK2 FITM2 MRPS12 SHOX2 ATP6V1A MYOM2 MTUS1 FBXO7 CISD2 TIMCC PLA2G15 PRKACA MRPL4 HSDL2 LIPT1 SPTLC2 TIMM50 NDUFA12 KMO STMP1 HDHD3 GLRX CYB5R2 DBT NOS1AP MRPS15 COX7B2 TFB1M TFRC UQCRB SDSL GLUL CTSA ATP5MG SARS2 HAO2 XPNPEP3 PSAP CHCHD10 SYNJ2BP SFXN2 DNAJC11 CYB5A MMAB PDK2 FASTKD4 FECH NDUFC1 EPHA4 MAP2K2 NDUFV1 JTB PRORP BCL2 AGMAT D2HGDH GSTP1 ATP7B MRPL48 ACSM5 NDUFA1 COA8 SLC25A4 DUSP26 UBIAD1 PDE2A NADK2 NOL6 RAB40AL HSPA1L TRIT1 CLPP COX8A MRPS7 GPAM NDUFAF6 PTCD3 COQ6 SERHL2 FH BCAP31 MFF DRG2 SIRT5 LIG3 RAF1 LRRC10 ATIC NNT NDUFA13 TMEM186 TMEM126A MRPS16 HK3 TRMT2B NLRX1 SRI NLN ATF2 NDUFAF8 CYP27B1 IDH2 TPP1 PPP1R15A STARD3 EARS2 MMP2 FHIT BCKDHB NDUFA6 TIMM23B HSD17B8 ECHDC2 NDUFB11 SFXN1 BOLA1 TAP1 SMCP G0S2 CABS1 RAI14 GBF1 RPL10A NDUFS1 MRPL54 ALDH4A1 NDUFC2-KCTD14 ATP5F1C NFU1 GARS1 HCFC1 SCCPDH TCHP VASN NDUFB4 SPG7 CTU2 MTARC1 COQ2 TMEM14C DHRS2 NIT1 HADH IMMP2L TXN ACADM DNM3 MAPK8IP1 NDUFA5 NDUFS5 RANBP2 AP2M1 POLDIP2 TAFAZZIN ATP5MC2 QARS1 TOMM20 CKMT2 KYAT1 SLC25A39 GJA1 ABHD11 DDAH2 MRPL27 NOL3 GATB MPG VWA8 ARMC10 GK5 DDX23 RACK1 COA3 SLC25A20 FAHD1 ERN1 SLC25A38 SLC25A43 LARS2 MTOR TXNRD1 FDX2 PPP2R1A PISD TXNRD2 PABPC5 ALKBH3 MACROD1 PARS2 USP30 PRELID2 MRPS24 ATP5MGL HSPA5 CYP2D6 COX14 COX19 CLPB HSD3B1 SIRT1 TST DBI AKAP10 ATP5PB POLD3 TATDN3 TP53 AKR7A2 SUGCT FOXO1 MMACHC DMGDH GLYATL1 TSPOAP1 H6PD RPS14 SUCLA2 OXNAD1 MPC1 TRAF6 DNAJC5 IREB2 BRAF SDHAF4 GUF1 MCEE BSG HSH2D SPR DNM1L RNF5 PNKD FASTKD1 MYH6 PPP1CC MPO APEX1 PAM16 MPDU1 POLG2 MRPS35 WWOX SLC11A2 ILF3 MMADHC OGT CASP9 SESN2 AGXT MTX2 COX16 MRPL18 SCP2 MAPK9 MRPL41 PTCD2 ACOT2 LYRM1 EHHADH ADCK1 MRPL21 NDUFB7 FIS1 ATP5PO ATG4D GTPBP8 COX17 DNA2 ALDH1L1 GLS FUNDC2 SMIM26 MTERF1 MTCH2 MRRF NEFH COX6A1 RPL35A ACOD1 TRMT61B HSPA2 TCIRG1 DEGS1 FDX1 ABCA9 PDHA1 ELAC2 PECR IBA57 IDH1 PDP1 IFI6 FAM162A CPT1A HINT2 SDHC ZNF202 HSD17B10 MLYCD UQCC3 DHFR2 SOX10 PTCD1 LYRM4 ZBED8 MYH10 SLC9A6 MYOC STXBP1 TFAM SLC25A16 NARS2 PYCARD CPOX COX7A2L UCP3 KRT5 AKAP1 MRPL16 TPO PI4K2A MRPL57 CHCHD3 ACADL DNLZ TBC1D15 SLC27A1 PARK7 TWNK IQCE FPGS SLC25A46 ISCU CREB1 ERAL1 ALDH7A1 PRELID3B HLCS DCPS SMDT1 DARS2 TYMS HCLS1 GOLPH3 SUCLG2 QTRT2 SLIRP EFHD1 MUTYH MRPL15 MRPL39 MTERF4 MRPL33 MTHFD1 TIMM44 OCIAD2 PARL MAP1LC3B BCL2L2 MRPS21 MTFR1 GATD3 ACSBG2 IDH3A CPS1 CROT BCL2L10 ABCF2 HIBCH NDUFB5 AK4 MARCHF5 BIK ESR2 ANXA6 AFF4 RUMY1 KCNJ11 OGA SLC25A13 GPD1 MRPL24 GCSH MMUT CLIC1 MRPS18C TMEM160 RAB1B FEZ1 CYP1A1 CAPN10 SLC25A32 MLXIP IVD NDUFB2 ACSM6 DAP3 MRPL3 BCL2A1 SLC30A6 HDDC2 YKT6 MRPL28 ECSIT CRLS1 DNAJC4 SOX4 MRPL40 NT5DC3 GPD2 PGR TERT TNRC18 SPHKAP LRRK1 SFXN4 MRPL35 SLC27A3 SLC16A1 MIPEP DNAJA1 MT3 MSTO1 PLA2G4A SLC9B2 CLTC ATP5ME VPS25 PYCR1 ECI1 GCAT DUS2 NUDT2 MYO1C BECN1 STAP1 MGST1 WARS2 COA1 ECI2 SLC25A12 MTO1 OXA1L TIMM21 MRPL13 ATP5MC3 BDNF ACOX3 CERK COQ8B PFDN2 QTRT1 VARS1 PARG DMAC2L DHX57 VRK2 TP53AIP1 BCKDK SNN ATP5MC1 ME3 PCK2 HADHA ECHS1 CHPF GDAP1 MYG1 TRMU COQ10B P2RY2 TRIM31 MICU1 OTC ACAD9 C6orf136 RIPK1 NFS1 GPX4 HSD17B4 FDXR ACAD10 PON2 STK11 YRDC MTERF3 SHMT2 DLST TMTC1 FASTK HIF3A ANXA10 SMURF1 ACBD3 COX6B2 PPARGC1B MYL10 AFG2A TUSC2 ABCA12 PKM CDKN2A BAX PNPLA7 GSTK1 DNAJC19 TOP1MT SARM1 ADO SLC25A30 ALKBH7 LETM1 SOD1 CHAT CAMK2A CDK7 OCIAD1 ETHE1 TIMM10B PDHB NIT2 RSAD2 DGUOK TIMM9 GLUD1 MFN1 COQ10A MSRA GM2A BNIP1 PDF ETFRF1 PPM1K ATP5F1B CARD19 DEPP1 MRPS33 SND1 UXS1 ADPRS SLC25A45 DIAPH2 L2HGDH CRY1 HSPE1 MRM1 PLA2G2A GPAT2 BRD8 ACSM3 AGR2 FANCG NDUFB8 RAB11FIP5 PRSS35 FASTKD3 AMACR ABHD10 PLSCR3 CCDC90B GNPAT TMLHE BLOC1S2 HSD3B2 AK3 MRPS2 HIGD2A SLC25A44 MRPL19 SPRYD4 SURF1 DPYSL2 KLK6 RAB3D ECHDC3 RGS2 TARS2 RAP1GDS1 TRAK1 POR FSIP2 CYP2E1 RAB11B ABCG1 ALAS1 ABCA8 CYCS CARS2 CA5A HOXB9 HADHB ISL1 PDK3 DIABLO ATP5MF SLC25A5 UQCRC1 HOGA1 NOL7 GCDH BDH1 HSPA1B ATAD1 MTHFD2L EMC2 MCUR1 NDUFB6 NAIF1 MICU3 ZFYVE1 SLC25A40 MAOB GRAMD4 MRM3 MRPL43 DLD LYRM2 PRR5L ACOT8 ATP5MJ GHITM MIX23 USP48 TTC3 MRPS6 RNASEH1 MPC2 DDAH1 SFXN3 NRDC ACADVL KRAS ACOX1 MRPL9 GHR NOS1 ADCK5 ACAT1 GABARAPL1 MPP7 NT5C ATP5PD SLC3A1 ALKBH1 FXN THG1L LRPPRC SLC25A11 FMC1 PRKCD NOX4 TMEM65 SGK1 PRODH GK PRDX3 APOOL THNSL1 NAXD TIMM13 SH3GLB1 ANXA1 MFN2 WASF1 SUPV3L1 SPART LDHA HSPD1 CBR4 REXO2 THEM4 MTFR1L PHYKPL LACTB2 ZFHX3 SLC25A14 PPL ACAD11 CKB PRKAR2B FKBP4 ACADS SLC25A31 RMND1 TOMM5 FASTKD2 ASS1 PTS MDH2 PGAM5 HMGCL SLIT3 HMGCS2 NDUFAF7 CYP11A1 TH OMA1 ABCD3 COXFA4 SRP19 LIPT2 FGR CLN3 C14orf119 MTG1 SLC25A37 LDHB SIVA1 YWHAZ YBEY CLPX HSP90AA1 FASN GFER ACADSB STX17 CMPK2 RTL10 NME1-NME2 CMC1 GLYATL3 MTERF2 IARS2 CEBPZOS TMBIM6 NR3C1 HAP1 HIBADH ZMIZ2 ENOSF1 NDUFB10 MRM2 BLOC1S1 TSTD1 PIF1 LONP1 CAVIN1 MRPL46 FAM32A ATG13 GMPPB TIMM17A NAPG SCO1 DDX28 CHMP2B FIBP MRPS27 BLID ACOT13 TOMM40 LRRK2 P2RY12 AIFM1 ACSL5 RAB8B RCC1L TK2 ARMCX3 ADH5 POLR1G PXMP2 RHBDD1 IKBKE EXOG ABCD2 CHCHD7 PINX1 PLN UQCC5 ATG14 GLYATL2 NT5M PLIN5 PMAIP1 COX11 LIAS TXNIP NIF3L1 RNASEL TMEM8B BPHL POLRMT DHX32 NUBPL COQ8A BAG5 MAIP1 ABCB8 HINT3 PFDN4 PPP3CA KARS1 COA5 MRPS26 COASY DAO ALDH1B1 SFXN5 MECP2 MRPL2 MPV17 GTPBP3 GPER1 TRMT1 ATXN3L SLC35F6 RAB4B NDUFV3 IFIT3 PGS1 PPIF SLC1A3 PRELID1 VAMP1 ISCA2 SYBU RHOT1 MYCBP SLC25A1 CAT IDE RAB35 MAVS SSBP1 PRDX1 STAR MRPL12 CS FUNDC1 PLPBP LIG1 NME4 ISOC2 GCK PCCA RMDN2 THRA MRPS10 MRPL44 ACOT7 COX10 PICK1 P4HA1 LACTB ATP6V1E1 REEP1 BBOX1 CYB5B TMEM126B AS3MT AUH RPS3 NIPSNAP2 DMAC2 BCL2L13 MRPL49 GFM1 SLC25A2 GCKR ACSL3 PI4KB DISC1 MAPK1 UQCRFS1 LETMD1 GRSF1 AKAP8 SLC25A48 AASS ARL2BP AGTPBP1 ATXN3 TCAIM MICOS13 CSKMT MAOA PDHX MIEF2 PDHA2 MAPK12 RMDN1 TFB2M BOK VDAC1 STOM MRPS17 TXNDC2 MRPL55 DTYMK CLU NBR1 NUDT19 NME2 STOML2 MTIF3 MPST EEFSEC HSPA9 NFKB1 SH3BP5 NDUFA9 SDHAF2 CASP1 MTPAP TMEM70 ROMO1 URI1 ATCAY MICU2 CDS2 MAP2K1 CEP89 ABHD6 MRPL58 AADAT DNAJA3 PIN1 MRPS23 MRPL17 AGPAT5 BCL2L11 PDPR DCAKD COQ9 MALSU1 COXFA4L3 CPT2 NDUFAF2 DDIT4 ATP5PF COX18 ADHFE1 CTPS2 MRPS14 YWHAE AGPS DHODH TDRKH CAPRIN2 RAB32 HK2 ARL2 TXN2 TAMM41 HSP90AB1 CNP AIFM3 MRPS18B SLC27A2 CCDC51 RHOT2 SLC25A22 ZDHHC8 PITRM1 MRPL30 C1QBP PEMT NDUFS6 COX8C CYP11B2 GNRH1 MRPS5 PANK1 NDUFC2 SECISBP2 ALDOC IDH3B PPOX CTSD ATP5F1D NDUFAB1 BAK1 HDHD5 NIPSNAP1 COX7B RAB24 COA4 CFAP91 NDUFA2 IQCN TIMMDC1 ACSS1 LRP5 PTPN11 SLC25A21 MRPL1 MED7 RNF144B CYBB DUT SYNE2 HTD2 SLC25A17 CASP8 LRRC59 STARD7 NDUFB3 HCCS NAXE ACSL6 SLC25A6 PRDX5 ACAA2 NDRG4 NDUFAF1 FKBP8 DACT2 PSEN2 PET117 RUNX1T1 MOBP RARS2 SQOR ABCG2 MCCC1 NDUFAF3 FAM110B MAPK3 NT5C3A CASQ1 FLVCR1 MTIF2 POLG HIVEP1 MCCD1

Column: Table7.xlsx-Table_S1_list_of_genes-SYMBOL; Table1.xlsx-Table_S1_list_of_genes-SYMBOL
Caption: Click here for additional data file
Genes (1595): DHX30 ISCA1 NIT1 COQ4 IDH1 CA5B PPP3CA AIFM1 MYH6 DRG2 STARD7 SIRT4 ATXN3 MRPS28 NTHL1 VARS1 TIMM22 MAPK3 RARS1 SLC25A6 VDAC2 PXMP2 MRPS24 NDUFAF2 RAF1 CLU ISOC2 COX7A2 SLC11A2 MICOS10 ATG13 SLC25A27 MYL10 PRDX3 CPT2 COX6B1 MYCBP THNSL1 TAP1 MTO1 MTERF3 NIF3L1 OXLD1 COX20 ADCK5 SLC25A44 DGLUCY NDUFS2 COQ10A ALDH4A1 PTEN ACSM5 PEX5 PRKCE NARS2 KIFBP YKT6 ADAP2 GPD2 PPA2 PRELID3B DACT2 PRELID3A PRSS35 MRPL24 MGME1 AS3MT SND1 HSD17B4 LIPT2 MRPS23 NOS1 CYB5B MARS1 ATP5F1B BOK SPG7 SLC25A24 CHMP2B AARS2 HSPA1A STOML2 ATP5MG CHDH FASTKD3 CPS1 SEPTIN4 KLK6 SLC25A37 ABCD3 MTARC1 GRPEL1 SLC25A40 TFB1M BCL2L13 PKM PARP1 NDUFA8 TXNIP SHMT2 APOOL QRSL1 NME3 SLC25A30 DCAKD CERK NAPG TRMU MYO19 SH3GLB1 SLC35F6 IDH3B TSFM PTGES2 CLN3 FYN FAM110B FBXL4 MECR RPL35A SARS2 SLC25A18 SFXN4 DAP3 NDUFAF1 ATP5MF MCU TIMM21 ACOT2 MAT2B CHCHD3 GLYATL2 MRPS12 MRPL54 COQ10B NMNAT3 CARS2 TXNDC2 HLCS MRPS5 SFXN1 NME1-NME2 NIT2 NDUFA13 BCL2A1 ME3 ANXA6 MYOC MARCHF5 COMT FITM2 SNCB MFN1 SDHAF3 CKMT1B RMDN2 SH3BP5 DNM3 NUBPL CASP2 HSPA9 MGARP MRPL1 ATP5MK GK5 OAT NSUN4 MRPL19 TMEM126A NDUFAF3 FARS2 ACADVL KRT5 PAK5 TANGO2 AGMAT CRY1 PYCARD GM2A SLC25A36 GSTZ1 BBC3 MRPL11 RFK HSP90AA1 SIRT3 RTN4IP1 PPTC7 SMDT1 OAS2 HSDL2 APEX2 SLC44A1 IMMT SLC25A4 SUCLG2 SIRT5 ISL1 RBFA SOD1 ADSL COX5B PDF LDHA DNAJC15 KARS1 KMO SLC30A6 ABCA9 ALDH2 NADK2 ATP5F1D DISC1 MSRB2 FASTKD1 CARD19 CASP1 SOX4 GLRX MTARC2 DEPP1 ACSL6 MLYCD XRCC3 GSDMC PMPCB ACADS TST FPGS COX7B GPX1 ERAL1 CYBA CPT1C MOBP PNPT1 ANXA1 SLC25A23 SPNS1 ACSL3 RPS14 ACSL1 MTFR1L FASTKD2 C19orf12 ENOSF1 PCCB TIMM50 CKMT2 SLC25A21 ASPNAT SLC25A43 PET117 SLC25A39 ABHD10 TOMM7 UROS CTPS2 MAOB MCL1 GOT2 CASP4 GATM DCPS TYMS DGUOK REEP1 MRPS17 TCHP TATDN3 AGXT LGALS12 NDUFA12 CYB5R2 TIMM10 COQ7 PHYHIPL FLAD1 CNP DELE1 NARS1 COX5A NAIF1 RMDN3 FKBP4 MACROD1 CYP11B1 OPA1 SLC25A32 NDUFV3 ABHD6 RILP ATG5 DDX3X PPP1CC TOMM40 SNPH LIN28B MTFR1 DECR1 AGAP2 MRPL2 RHOT2 EMC2 TMTC1 CLPX COX6B2 UBB DNLZ CMPK2 CCT7 TIMMDC1 DEGS1 ATF2 RAB35 PSEN1 NDUFB5 MFN2 HK3 MTRF1L PSTK ETHE1 ACAD11 TRIT1 CAPN1 ACYP2 SLC25A17 LDHD SDS SLC25A13 PYURF BRI3BP NUDT8 JTB ZBED8 CEP89 PTCD3 TOP1MT LIG3 DHX29 MRPL10 SMIM26 NDUFA5 CHCHD6 RAI1 ISCA2 PDHX MTERF2 OCIAD2 UQCC2 MAPK14 MPC1 TMEM8B MRPS34 AKAP10 TTC19 OXR1 TRIM31 ATP5PF GBF1 SLC25A53 LARS2 BCLAF3 ATP5MC2 LRRK2 NDUFB1 COA4 TRMT5 SYBU TMBIM6 SIAH3 MARK2 PLA2G2A SLC1A3 POLG2 SCO1 BDNF PLA2G4A MSTO1 NT5C3A MTHFD1 MAP1LC3B TMEM14C NFS1 MTOR ACADSB SOX10 LETM1 TRIAP1 UQCRC2 AURKAIP1 ISCU MRPL53 GLUL ATP7B HERC2 DARS2 PRORP CHCHD5 DHRS4 FIBP PRODH2 SSBP1 PLN FUNDC2 LDHB AFG2A MRPL55 MRPS18B BMF ATP5MC1 LIPT1 GPAT2 MRM3 COQ2 LYN MECP2 PDK3 ACBD3 ALDH1B1 HCLS1 BAX CFAP91 BCL2L11 IREB2 DNAJC5 ACACB TXNRD2 SMCP ALDOC HSH2D TRMT61B RARS2 ATPAF2 GLS COX10 IKBKE MRPS10 LYRM1 SORD PRELID1 SHMT1 OXNAD1 PSAP GABARAPL1 SDHAF4 PUS1 LRPPRC KRAS TRAF6 NDUFS3 NFU1 NDUFA11 PDSS1 ALKBH3 PPL NDUFA9 D2HGDH MTFP1 IDH3A RRP15 GPER1 EXOG GPRC5C BCKDHA CYB5R3 SPTLC2 ABCF2 EPHA4 ZFYVE1 ABCB6 HDDC2 NOL3 TARS2 PDP2 PPP2R1A CAV1 DHODH CYP2E1 PRKN FDXR FDX2 NDUFB8 SUOX LONP1 ACOT7 SDHC MRPL52 NUDT1 HADHA CASP9 AADAT PIF1 PDSS2 MTHFD2 TPO HAO2 COQ9 NME1 MRPS11 GDAP1 BSG AKR1B15 ALKBH7 STX17 FKBP8 TUSC2 MRPL13 ALKBH1 BCKDHB ATP5PB POLR1G DNAJC4 ECSIT HINT2 HRK MRPL43 HDGFL2 COX6A1 RUNX1T1 CLTC PC PRDX1 GRN MIX23 TH CASQ1 FUNDC1 PSEN2 ECI2 HEATR1 PALLD LACTB NDUFA6 HSP90AB1 ETNPPL NDRG4 FEN1 GLRX2 ATCAY PAM16 TXN2 AFG1L PEMT DDAH1 PRKCA FIS1 SDHAF2 DDX28 AKAP1 LETM2 DTYMK STMP1 MRPL32 URI1 SRGAP2 SNN ABCC12 MRPS26 AKT1 HAGH COX7B2 MICU1 LRRK1 TGIF2-RAB5IF CLIC1 RACK1 NDUFB6 IMMP2L CEBPZOS OMA1 GRAMD4 MRPL57 CSDE1 MED7 UCP3 PYCR1 MRPL16 FBXO7 MTHFD1L RAB8B HAP1 CYP1B1 ACAA2 OSGEPL1 SPHKAP ERN1 AGXT2 NEFH ACOT9 MPP7 IFIT3 MLXIP NDUFA2 NOP14 ABCG1 PARG ESR2 MT3 MCUR1 WWOX ALDH3A2 GK ATP5F1E SLC25A28 TRMT2B BCL2 COQ3 CISD1 OXCT1 ZMIZ2 SRP19 ZDHHC8 GHR CCDC51 GPAM CAVIN1 GFM1 YME1L1 VWA8 TIMM8B HINT3 TRAK2 ETFA BAG5 COX16 CYP17A1 HSPA1B ALDH1L2 CHCHD4 POLD3 MRPL17 MALSU1 SPART OGA NGB CA5A ABCB7 MAPK12 HDHD3 BCS1L ABCB10 OCIAD1 SYNJ2BP PISD ADAM12 GIMAP8 MRPL18 RCC1L PACS2 BIK TIMM17B ALDH6A1 HIF3A DLAT SDHD SLC27A1 BCKDK NPTX1 IDE OGDH PRR5L VDAC3 NRDC GLDC CREB1 NDUFS7 YBEY RAB24 TOMM5 NLRX1 GIMAP5 HADH LRRC10 RSAD2 PFDN4 ABL1 TOMM22 CYB5R1 COXFA4 RNF5 PLPBP NAGS MRPS33 ACP6 POR CASP8 NDFIP2 ATP5PD LRRC59 FAHD1 NDUFS4 BCAT2 COX7A2L CANX NDUFAF8 TRAK1 SLC25A3 PI4K2A MPO PSMB3 SLC25A33 SERHL2 DIABLO AUH MRPL30 AFG3L2 HSPB7 TOMM70 EYA2 UXS1 NDUFB3 L2HGDH RNF185 REXO2 MMAB CERT1 CDKN2A COX14 TXNRD1 BCL2L2 PDHA2 SLC22A4 CHAT TRAF3 NTSR1 MYO1C KCTD14 FAM162A BDH1 VPS25 MPC2 CSKMT SMURF1 THEM4 GATD3 BAD RAB4B MRPL20 TFAM COQ5 MTUS1 NDUFB2 BBOX1 MRPL37 ARMC10 FECH POLG HTRA2 AGTPBP1 GSTP1 TAMM41 TIMM9 HSD17B10 ASS1 NDUFS5 IQCE NLRP5 DIAPH2 FOXO1 GHITM RNF144B NIPSNAP2 MTERF4 FASTKD5 EFHD1 ACSF3 GNPAT ACAD9 NLN NXNL1 HOGA1 COQ8B MTFMT DMGDH BTD CBR4 NOX4 PIN4 ABCG2 DNAJC27 ETFBKMT NAXD ATP5F1C PINX1 TPP1 STOM TNRC18 FAM32A HSPD1 CHCHD1 MTCH1 TMEM143 MTPAP NDUFAB1 MRPL36 MRPL4 ARMS2 PRKCD NME2 CYP2D6 SLC25A47 PCK2 TMEM126B ATXN3L PLSCR3 PTRH1 SRC TERT PGS1 WARS2 CLPP CRYAB GFER ABAT MMACHC PHYH TP53AIP1 DLST MCCC2 LYRM7 CYC1 HIBADH NOA1 DDX23 NBR1 FANCG ECH1 STAP1 SLC25A45 RMDN1 ARL2BP ALDH1L1 COA5 GLYATL3 RAI14 CYP27B1 RNASEL GCAT RAB11B STXBP1 GUF1 SLC25A48 FMC1 UQCRB SLC25A12 UCP1 STARD3 MCCC1 ILF3 AASS NDUFAF4 COQ6 CKB RAB11A MRPL39 MTHFD2L AMACR CAPRIN2 RPL10A KYAT1 SDHAF1 CCDC90B ATP5F1A RPUSD4 SLC8B1 FASTKD4 UQCRQ MSRA RPS3 ABCE1 SLC25A25 GATC ELK3 BCAP31 SNCA HSDL1 CTSD MCAT ME1 RAB40AL HK2 CCDC136 SLC25A46 FDX1 HCCS NOL7 HTT PDHA1 NDUFAF5 SHOX2 CDS2 GNL3L GCKR NIPSNAP1 MRPS18C PANK1 GPD1 ENDOG BRINP3 ALDH7A1 COX6A2 PCBD2 TSTD1 GSTK1 HMGCS2 UCP2 CAT PINK1 RSAD1 UACA TOMM40L LAP3 RHOT1 SESN2 IARS2 ECI1 GFM2 MRPL12 ACSL4 ACSM1 FLVCR1 ZFHX3 MRPS2 HSPA2 SLC25A42 MRPS22 PPP2CA SUGCT PDP1 DMAC2L HOXB9 VAT1 RAD51 SQOR ECHS1 CDK7 MCCD1 DHFR2 CS TOMM20L CTSA TDRD7 MMP2 PRKAR2B PPOX GRPEL2 BRAF MPV17 LOC107987479 GJA1 FBXO10 ECHDC3 PIN1 HIGD2A SURF1 NDUFV2 NT5M QDPR SLIRP IFI6 SLC25A15 GPX4 C5orf63 NOL6 ME2 CISD3 IVD MRPL15 NDUFA10 YWHAZ ZNF202 DHX32 FSIP2 ETFB DNAJA3 COA6 NDUFS6 UQCC1 TIMM44 P2RY2 POLRMT FHIT MTCH2 ADHFE1 PRIMPOL PPM1E DDIT4 MAOA MRM2 ATP6V1E1 NR3C1 SACS SLC25A1 FEZ1 HAX1 DUS2 MRPS25 SLC25A31 CTSB ADO GLOD4 ABCD2 PTCD2 ACOX3 USP30 MRPL21 SUCLG1 STAR CROT ARAF COA8 GK2 TP53 AP2M1 QARS1 SRI LACTB2 MTERF1 SLC25A19 HCFC1 MRPS15 SIRT1 HSPA5 NDUFB4 TIMM13 NCBP1 COX8A PRKACA CYB5A CISD2 NFKB1 MRPS31 TRIM39 MTG2 HSPE1 ACADM PUF60 MRPL48 DBT PLGRKT DNAJC30 HIGD1A SLC25A26 C6orf136 GMPPB ATG4D ELAC2 PPP1R15A GRSF1 ABHD11 ACOD1 MGST1 METAP1D PARL TIMM17A PECR DHRS1 AK2 RAD51C MMADHC TAT SUPV3L1 NUDT6 ABCA12 MAP2K2 GLUD1 UNG PRXL2A STAT3 UBA1 GTPBP3 SPR RANBP2 MRPL14 SARS1 C14orf119 PNPLA7 HIBCH PARS2 MRM1 COX15 PPIF COX7C SDHB C1QBP CLPB CIDEA TDRKH XPNPEP3 PFDN2 CRLS1 MRPL23 NT5C STK11 MPDU1 MRPL47 LIPF COX6C ADPRS STARD13 MRPL51 COASY ACADL SIVA1 MRPS6 MICU3 ACSF2 ATG14 MPV17L ADCK1 TMLHE G0S2 FH PGAM5 DLD PLA2G15 MRPL38 OGG1 ATIC SLC25A2 DHX57 GLYAT NOS1AP PHYKPL NDUFC2 PACRG CCAR2 MRPS18A TMEM160 TACO1 CRY2 COXFA4L3 AGK MPG MIEF1 TOMM34 CYP11A1 LGALS3 ACAT1 IBA57 AGPAT5 RDH13 ALAS1 UQCR11 POLDIP2 GSR ACSS1 PRDX5 MAPK10 MTG1 GARS1 NME6 ROMO1 CLN8 MAPK1 SLIT3 NNT LIAS MRPL40 AMBRA1 PDK4 MRPL34 THEM5 ADH5 MRPS9 SECISBP2 CYP24A1 CKMT1A SCP2 SOD2 YWHAE CMC2 P2RY1 RIPK1 MYOM2 GADD45GIP1 MRS2 TWNK AFF4 MRPL3 SARM1 TEFM PET100 MTIF3 BID CMC1 ATP6V1A OXCT2 MMAA ASAH2 VAMP1 COX11 DBI MYG1 MSRB3 HEBP2 GCSH ERCC6L2 FGR STING1 PRDX4 SLC25A22 RNASEH1 MICU2 CYP27A1 PDE2A NDUFS1 MRRF HSCB NDUFB7 LPIN1 DNAJC19 IQCN CHPF NDUFC2-KCTD14 KGD4 GLRX5 ETFRF1 HSD3B2 ARSB APOO NELFE IDH3G CHCHD10 RMND1 MRPL58 SAMM50 HSPA1L COA7 LYRM2 P4HA1 APEX1 ATP2A1 GLYATL1 CPOX TUSC3 CLIC4 RHBDD1 SLC25A11 SFXN2 MDH1 MRPL41 RTL10 IDH2 ATAD3B SLC9A1 ECHDC2 OXA1L MRPL28 MTIF2 GNRH1 TNNC1 ABCD1 UQCRC1 MTFR2 CPT1A SLC25A14 PARK7 HEMK1 GTPBP10 MRPS14 GATB BLID BLOC1S1 QTRT1 TCIRG1 TIMM8A MRPS27 LYPLA1 RAP1GDS1 PANK2 MRPL50 MAVS RIPOR2 PTPMT1 NDUFB10 SARDH PDE12 CPT1B MICOS13 DAO DMAC2 LYRM4 XAF1 TUFM VRK2 TRNT1 ARMCX3 KCNJ11 RGS2 MTX2 SPATA19 KIF1B ACAD8 SLC25A5 CYP1A1 OXSM TMEM186 DNAJC11 BECN1 KANK2 MTRES1 COX19 COQ8A FXN NVL ACSM2A GOLPH3 BLOC1S2 DMPK MUL1 COX8C UQCC3 BCL2L1 NUDT13 PTS OAS1 PON2 MRPL46 ATP5ME GLYCTK AGR2 SLC3A1 DGAT2 ATP5IF1 MDH2 COX7A1 TRAP1 MRPL44 MRPS7 TXN MRPS30 RUMY1 PI4KB SGK1 GTPBP8 SFXN3 KYAT3 TOMM6 NAXE FADS1 C15orf62 KYNU AKR7A2 PDK2 PERP SFXN5 UQCRFS1 ACOT13 SLC25A38 NDUFAF7 MRPL27 MAPK9 DDAH2 RIPK3 IMMP1L AK4 ACSM3 ERBB4 METTL17 BCAT1 MRPL42 LRP5 CLYBL EHHADH PLD6 TCAIM NDUFA1 ATP5PO NDUFV1 VASN MAP2K1 MCUB TSPOAP1 SDHA DUSP26 PICK1 SLC25A29 TXNDC8 SYNE2 PLIN5 ATP5MGL CAPN10 BOLA1 OTC PLA2G4B MRPL49 FOXRED1 NDUFA3 GCDH SLC35B3 TMEM11 HK1 TK2 ELK1 CMC4 UQCR10 ANXA10 PDHB DPYSL2 WASF1 MRPL33 ACOT8 COA1 BCL2L10 SLC25A10 NRGN VARS2 OGT MARS2 NME4 BRD8 MPST USP48 PGR PRELID2 ALDH18A1 ABCB8 NDUFS8 SUCLA2 PTCD1 MAPK8 AK3 ACAD10 MAIP1 CDK1 ATP5MC3 FASN ATP5MJ NEU4 YARS2 MIEF2 RAB1B SLC16A1 OLFM4 KCNJ8 MIPEP GCK SLC27A3 H6PD HDHD5 SLC9A6 ELN ACSL5 ATAD3A ACSM6 ASB9 SCCPDH MPV17L2 RAB11FIP5 DHTKD1 CABS1 NUDT19 TFRC BAK1 TIMM10B SERAC1 LETMD1 CRAT ACOX1 DUT PPARGC1B DNA2 DCAF5 PITRM1 YRDC DNAJA1 ARMC1 MOAP1 QTRT2 TIMCC HMGCL CYP11B2 NDUFAF6 CIAPIN1 ETFDH PPP2R2B PDK1 MTRFR PMPCA COX17 THG1L ACSM4 NDUFB9 MRPS21 CYBB HTD2 BPHL PTGR3 TFB2M PNKD MTRF1 MYH10 CTU1 AGPS GLS2 TSPO TOMM20 TRMT1 COA3 BCO2 AKAP8 ABCA8 ARL2 AIFM3 NDUFC1 SPATA18 PCCA SLC25A16 RAB32 EEFSEC SLC25A20 ACO2 UQCC5 BFSP1 MIMS1 VDAC1 TBC1D15 MFF PABPC5 TGM2 MAPK8IP1 RIDA MRPS16 SLC25A51 UBIAD1 ACSBG2 HSD17B8 LOC107987478 AZIN2 CTU2 RAB3D PPM1K PMAIP1 ACSS3 MMUT SDSL HSD3B1 THRA SLC27A2 CHCHD7 COX18 PTRH2 NUDT9 TMEM70 CAMK2A DHRS2 TTC3 MRPS35 FASTK ATAD1 OGDHL SPRYD4 MRPL35 PDPR ALAS2 CYCS NDUFB11 ARGLU1 SLC9B2 CRYM ACLY NT5DC3 NUDT2 OPA3 MCEE MRPL22 PRODH DNM1L ALDH9A1 PTPN11 AMT ACO1 ATPAF1 ACSM2B LIG1 P2RY12 MUTYH SHC1 HADHB EARS2 BNIP1 DAOA DYNLL1 TMEM65 TRMT10C TIMM23B GPT2 ALDH5A1 GALC GLUD2 COMTD1 HIVEP1 MRPL9
